Paper: PMC6803627
Source: Rummagene, which extracts columns of genes from supplementary tables. Genes are given as human symbols even where the study used another organism, and not in the table's order.

Column: 41598_2019_51380_MOESM2_ESM.xlsx-Suppl_table_2-Unnamed_3
Caption: Supplementary Dataset 2
Genes (734): APOD, YWHAB, SH3BGRL3, SRGN, COL4A2, SNX3, CRELD2, RPLP2, CEMIP, ANGPTL2, NUTF2, RECK, S100A9, ANPEP, PGLS, PARK7, IGFBP6, PRDX3, COL5A2, S100A6, PRDX6, KRT5, SRM, GLRX, ALDH1A1, LAMP2, ITM2B, UCHL3, SCARB2, FABP3, MYH9, KIF11, CCT5, MAN1B1, LRP1, HSPA9, ACTG1, DPP4, PCSK1N, GM2A, ADAMTSL1, REXO2, CTTN, TAX1BP3, PLEC, PDIA4, S100A10, CDC37, SELENOS, UGGT1, STOM, PPIA, UBA1, BMP1, GOT2, MAP4, ABHD14B, COL2A1, GDI2, PALLD, RPS2, COL6A1, HSPE1, LGALS3BP, GPI, PDLIM4, RPL19, KIF5B, SFRP1, PLAT, RPL18, SERPINE1, PEBP1, MATN2, CFB, P3H1, AXL, PLEKHG5, CCT8, PRDX1, CPA4, COL1A1, DPYSL3, B4GAT1, KIAA1671, LAP3, GLO1, PTGDS, MIF, RARRES2, TPT1, PRDX2, CALML5, DBN1, PSMA1, MFGE8, CFI, MYL9, THBS2, ANXA1, DMKN, ERP44, NEU1, MSN, PEPD, HMGA1, MYLK, LGALS3, TUBA1C, ENO3, SERPINH1, LGALS1, KRT9, ERH, DCTN1, TXNDC5, APLP2, AEBP1, PTX3, SRPX2, GNS, RPL7A, AKAP12, DDAH2, LOXL1, RPL10A, RPS6, RNH1, ATP6V1A, EPDR1, SCPEP1, TWSG1, HNRNPDL, TIMP1, KTN1, SPTAN1, BASP1, TUBA1B, TFPI, MFAP5, ENPP2, IGFBP7, CSF1, IPO9, TGFB1I1, TPM1, ANTXR1, LXN, ENO1, LMAN2, TFG, CPXM2, CTSK, MAP3K19, RUNDC3A, SCG2, HNRNPA2B1, SVEP1, TUBB6, HMCN1, CALD1, DKK3, TAGLN, RDX, PRDX4, SIAE, APOC3, SPOCK1, RPL28, SNX18, TMSB4X, FKBP7, RPS28, MMP2, FHL2, SCRG1, HBA1, GSN, TLR1, FAP, A2M, TNFRSF11B, PSMA5, CXCL1, HSP90B1, LDHA, GRN, RACK1, GNPTG, LTA4H, LAMA2, MARCKS, CAST, TCERG1, GAA, COL18A1, CTSZ, SECISBP2, DCTN2, HLA-B, PKM, KARS1, FKBP9, CAVIN2, RTN4, BLVRB, IL6ST, CLIC1, EFEMP1, ACTR3, CAND1, FBN2, HSPA5, GSTM3, FUBP1, TBCA, LASP1, PLS3, CCDC80, TUBB3, ATP6AP1, HTRA1, RPL18A, FLNB, CLTC, CEP164, SOD1, C1S, GLB1, PPIB, PCDHA1, COL8A1, PTK7, CLSTN1, NUBP1, RBX1, TYRO3, TXN, VCAN, NAGLU, ISLR, TNFAIP6, ITGB1, G6PD, DSTN, OS9, ALDH9A1, ANXA5, RPS18, KRT1, TAGLN2, CTSA, YWHAZ, IGFBP5, RUVBL2, PSAP, VIM, ACTB, KPNB1, NME1, CAPZA1, CTSF, CLU, RCN1, SERPING1, CLIP1, PCOLCE, HSP90AA1, KRT10, TIMP2, COPZ1, PGM1, EPB41L2, PAPPA, FBLN5, SDF4, ATP1A1, CTNNB1, YWHAQ, INHBA, PCYOX1, THY1, PXDN, CPQ, RAB7A, FBN1, HDLBP, PLXNB2, COL15A1, RPS21, SEC13, SSBP1, NID1, RRBP1, COPG1, SFRP4, MMP14, CCDC112, CTSD, PALM2AKAP2, PLOD3, CALR, RNASE4, IGFBP2, ATM, OAF, IFI30, SEMA7A, GOLM1, ALDOA, ANO8, STC2, RPL8, DKK1, FKBP1A, PSMA4, PDGFD, APP, LAMA4, HYOU1, HSPG2, NPM1, CAVIN1, OLFML1, TPD52L2, B2M, LATS2, H1-5, CTHRC1, PLBD2, TPM2, SRI, FAM3C, COPA, RPS12, TNC, ARPC3, RPL5, LUM, GDI1, SCN11A, CD59, CAPN2, DYNLL1, AKR1B1, MANF, P4HA1, NUCB1, BAG3, S100A13, TALDO1, CRIM1, NUCLEOLIN, RPSA, PGAM1, PTMA, ZYX, PGK1, TCP1, SQSTM1, SPTBN1, C7, GPNMB, SEMA3C, CUTA, GLOD4, MYL6, PSMB2, TXNDC12, SSC5D, P4HA2, RPS8, TPM4, MAPK1IP1L, SPON2, MANBA, HSPB1, FBLN2, KRT14, PSMB6, VEGFC, CAPNS1, CAMK2D, EEF2, DYNC1I2, GYG1, TUBB, TUBB8, RPL13, SMR3B, PRKCSH, EEF1D, EIF2B2, HSPD1, CRTAP, CPZ, PRAME, C1QTNF5, PPP1CB, PODN, DDAH1, SELENOP, PFN2, IPO5, FSCN1, RPS3, EEF1G, CCT3, ABI3BP, GBE1, BGN, GDF15, THNSL1, MAP1B, HSPA4, SEPTIN11, HNRNPA3, ADGRB1, GUK1, ECM1, FSTL3, KCTD12, ACTN4, GREM1, FABP5, DAG1, KRT16, IGFBP3, CXCL8, MTPN, NACA, CORO1C, TGOLN2, CTSL, PDLIM1, PLIN3, PSG5, ACTN1, SERPINB2, CMPK1, RPS14, NEXN, RO60, COPB2, LTBP1, C1RL, LOX, CD44, CD63, LOXL2, USP5, MASP1, CCT4, RPL24, LAMC1, GSR, ENO2, PDIA6, SPARC, ANGPTL4, ATP5F1A, PDZD2, TPI1, CLTB, RPL4, CSTB, LMO7, CCN1, MAN2A1, SERPINB6, MTDH, UTS2, SUMF2, FKBP2, ERO1A, C1orf198, LAMB2, ITGBL1, CFL1, DPYSL2, EMILIN1, PAMR1, PLD3, MDH2, PPIC, PDCD6IP, AHNAK, VCL, UCHL1, SH3BGRL, PROCR, CD151, CKAP4, MAN1A1, STC1, PRRC2B, FTH1, FAH, RPS5, ADAM10, ADAM9, CST3, FN1, PLOD1, CNPY2, ACAN, CD248, GNPDA1, CLEC3B, CLTA, IGFBP4, SERPINF1, BSG, PCBP1, PTPN13, SRPX, TXNRD1, PTMS, FBLN1, THBS1, PSMB4, HEXB, ARHGAP1, CCT2, FDPS, TFRC, ANXA6, FSTL1, CFH, SLC15A2, CPE, AKR1A1, GFPT1, FKBP10, COL1A2, RNASET2, MAP1A, IQGAP1, XYLT1, NID2, FLNC, RCN3, PCDHB12, EFEMP2, DNASE2, RAN, NT5E, KATNAL2, DDT, P4HB, PGD, METTL4, RPL12, DIO3, NAP1L1, RPL23A, GBA1, LAMB1, TPM3, VCP, CFL2, SEPTIN9, PPP2R1A, PCOLCE2, MGP, B4GALT1, HSP90AB1, HLA-A, COL4A1, MAPDA, ECM2, NRP1, HSPB6, SMCP, LTBP4, VPS35, LGMN, COL3A1, TKT, SOD2, PLTP, NAMPT, IGF2R, STAT1, COL6A2, FLNA, ATP6V1C1, MYDGF, LRRFIP1, HNRNPK, EIF2S1, LAMA1, PDLIM5, ERP29, ASAH1, ACTBL2, CAP1, WARS1, PSAT1, GSS, NQO1, COL16A1, RAD23B, CALU, ARHGDIA, SNX12, TMSB10, SOD3, MFAP4, IGSF10, LTBP2, YWHAG, APRT, MVP, GANAB, MAPK1, PLXDC2, CTSS, PSMB9, RAPH1, HK1, AHCY, MFAP2, KRT6A, CGREF1, GSTO1, DCN, STIM2, SDCBP, VAT1, GPC1, COL14A1, CTSB, ALDOC, OLFML3, GNAT1, AGTR1, TPP1, S100A11, COL6A3, FST, EEA1, EEF1B2, EIF6, BST1, SWAP70, LDHB, IGFBP1, TNXB, QPRT, RARRES1, PKHD1, PSMA3, B4GALT2, COL12A1, QSOX1, CLIC4, YWHAE, FMOD, HNRNPD, ATRN, RPLP1, PRDX5, UGDH, FTL, NUCB2, PFN1, STX7, CCN2, DNAH17, DBI, BAX, PDLIM7, SLIT2, POSTN, WDR1, HSPA8, CDH2, LAMP1, MRC2, CLEC11A, LMNA, HEXA, CWC22, PHPT1, PSMA6, ADM, ALCAM, ALDH1A3, BTD, PEA15, NRP2, TXNDC17, COL5A1, MMP1, ACTR2, CDH13, HLA-C, SKP1, TGFBI, C3, SERPINE2, MDH1, TLN1, GAS6, PRELP, ATP5F1B, CTSC, GNPDA2, ARCN1, KLC1, NPC2, CAPZB, SND1, CASP8, CNN3, CNN2, LAMB4, MXRA8, AGRN, C1R, VASN, PRSS23, GAPDH, MYH10, HEBP1, TFPI2, GSTP1, ACLY, ENG, THBS3, PDIA3, PROS1, TINAGL1

Column: 41598_2019_51380_MOESM2_ESM.xlsx-Suppl_table_3-Unnamed_2
Caption: Supplementary Dataset 2
Genes (200): EIF6, RMDN1, PMPCB, SLC17A5, PUF60, HMGB1, AIFM1, CPOX, ECI2, APOB, HIBADH, RABIF, MAPK14, GTF2I, PDHB, SUB1, COX7A2, LDHA, SERPINE1, NDUFA2, ALDH6A1, PRDM2, PGRMC2, OXCT1, NDUFA10, SRP9, GREM1, CRAT, EIF5, BANF1, ACAD9, ATP5PO, NDUFS3, BCAP31, HNRNPM, APP, HINT2, CD47, DDX17, YARS2, GOT2, HNRNPH3, SUCLA2, PLOD2, COPS6, DTYMK, HSPD1, PRPS1, ALDH2, RPL30, TP53BP1, VPS33B, TPR, GMPS, CTBP1, DNAJC1, PDLIM2, SF3A1, CNOT1, LMF2, NTPCR, AK2, MAP1B, DEK, FAP, PTBP1, DDX39B, RPS17, TM7SF3, LETM1, HNRNPUL1, ACAT1, IGFBP7, ATP2B1, DCPH1, HNRNPU, ETFA, ATP5PD, BST1, ITM2B, MACROH2A1, HNRNPD, SNRPD3, IARS2, NASP, NDUFS7, SFRP4, LRP10, NDUFB9, TOMM40, CROCC, TUFM, UBE2I, PITRM1, CMC1, HSD17B10, MRPL12, IDH2, LNPEP, DDX23, H4C1, SUCLG2, ACADVL, WASHC5, OSTC, TOMM22, TCEA1, HADHB, JPT1, TMPO, TIMM9, HSPA9, PARP1, DUSP3, FUS, SDHB, PLAT, NEK7, HNRNPF, ICAM1, HADH, SDHA, C1QBP, H1-5, UQCRC1, ANP32B, APOL2, HNRNPA2B1, HDAC1, COMMD9, MRPL37, DPP4, ACOT9, ERGIC1, PDHA1, ATP5F1C, CD151, STAT3, SHMT2, TOMM6, HSPE1, HMGB2, STAT2, LRPPRC, ATP5F1B, SRP14, MRPL41, COL6A3, COX6B1, TIMM13, SNX9, TMEM126A, PDCD4, FUBP1, AMPD3, SRGAP1, EIF4A3, CAP2, CS, NDUFS5, ECI1, CACNA2D1, DBI, PGK1, G3BP1, CRELD1, ALDOA, PHB1, H1-4, ERO1A, HOOK3, SUCLG1, NDUFS4, FBN1, ABI3BP, MTHFD1L, SNX18, ERAP1, STOML2, GYS1, TRAP1, RAE1, CRKL, TIAL1, SNRNP70, UQCRB, NFKB1, MDH2, FUCA1, DLAT, UBA3, HNRNPH1, FTH1, PRKACA, NDUFS8, SLC75A1, MRPL49, ACAA2, BCAT1, COL8A1

Column: 41598_2019_51380_MOESM2_ESM.xlsx-Suppl_table_4-Unnamed_2
Caption: Supplementary Dataset 2
Genes (125): RACK1, ADAM9, ANXA5, COL6A1, P4HB, COL6A3, CAPZA1, LAMB1, IGFBP4, PDIA3, LAMB2, DPYSL2, PGK1, YWHAE, LAMC1, C1S, IGFBP6, HSPB6, OLFML3, PLTP, SDF4, NID1, AEBP1, DDAH1, RPS3, PKM, CLU, TLN1, C1R, QPRT, KPNB1, DSTN, YWHAB, COL5A1, COL12A1, CTSA, SPOCK1, LDHA, MIF, COL3A1, MMP2, A2M, DPP4, NPC2, MFAP4, LAMA4, FBN1, ACTN4, PRDX2, FLNA, GOLM1, YWHAZ, ALDOC, CTHRC1, YWHAQ, ACTB, LUM, EPDR1, EEF2, SOD1, ASAH1, GAPDH, GBA1, TKT, FLNB, TXNRD1, HSPB1, GLO1, NUCB1, ACLY, RARRES1, NUTF2, SPTAN1, S100A13, SOD3, VCAN, HSP90AA1, SPTBN1, FTH1, FAP, TUBB, S100A6, ISLR, SERPINB6, CFL1, MYL6, ALDOA, PRDX6, FBN2, EMILIN1, GNS, RPSA, SQSTM1, FSTL1, ACTG1, DKK3, NID2, GSTP1, S100A11, COL6A2, PSMB4, RPS28, COL1A2, YWHAG, HMCN1, LAMA2, GBE1, SRPX2, CFH, CCN2, CTSD, PCOLCE, THBS2, PLOD1, TAGLN2, FSCN1, LGALS3BP, ENO1, LAMP1, VAT1, PSAP, QSOX1, TPI1, HSPA8, RNH1

Column: 41598_2019_51380_MOESM1_ESM.docx-0-Gene
Caption: 2f’, however, their number decreased in relation to the corresponding cytoplasmic volume (normalized to **1**)  Supplementary Dataset 1
Genes (15): PTGS2, DPP4, CXCL12, CXCL8, RPL19, IL6, GDNF, PTGS1, AR, NCOA3, PTX3, ACTA2, HPRT1, CNN1, CCL2
